Paper: PMC4665621
Gene lists read by software from the paper's tables and supplementary files (Rummagene). Names were converted to human gene symbols, whatever the organism studied; row order is not kept.

Column: v1.xml-Table_1-Gene_Array_ID
Genes (7): MAB21L3, DIO2, C7, PLEKHM1, TWF1, C2, C3
